Gene lists read by software from the paper's tables and supplementary files (Rummagene). Names were converted to human gene symbols, whatever the organism studied; row order is not kept.

Genes (7): HLA-DRA, FAS, BAX, BCL2, BID, BAK1, BCL2L11
Column: cc9181.nxml--Gene_symbol
Caption: been previously demonstrated as the reference for target mRNA quantification in human peripheral blood [**1**]  Quantitative reverse-transcription PCR performance, parameters and primersBCL2BCL-XLBAXBAKBIMBIDFASHLA-DRA

Paper: PMC2945101
